Paper: PMC7163086
Gene lists read by software from the paper's tables and supplementary files (Rummagene). Names were converted to human gene symbols, whatever the organism studied; row order is not kept.

Column: CAM4-9-2918-s002.docx-0-node1
Caption: a reliable GC‐resistant PPI network (Figure 3A). The topological properties are listed in Table **S1**  Click here for additional data file
Genes (46): ACSL1 ADM ATF3 BCL2A1 CCND2 CD79B CREM CXCL11 CXCL2 CXCL8 DAPK1 FGF12 GNA13 GTSE1 HCAR3 HP HSPA1A HSPA1B ID4 IGLL5 IRS1 LCN2 LPAR6 MAFF MAPK7 MARCKS MCL1 MYC NEU1 NR4A2 NR4A3 NUP50 PACS1 PAX5 PDE4B PRKAR2B RHOBTB1 RPL35A RPL37A S100A8 S100A9 SERPINE1 SLC2A14 SPRY1 TCF3 TCF7L2

Column: CAM4-9-2918-s002.docx-0-node2
Caption: a reliable GC‐resistant PPI network (Figure 3A). The topological properties are listed in Table **S1**  Click here for additional data file
Genes (51): AEBP1 ATF3 BASP1 BCL2A1 CCND2 CD79B CHN2 CPD CREM CXCL11 CXCL2 CXCL8 EIF5 FGF12 FOSL2 HP HRK HSPA1A HSPA1B IGLL5 IRS1 ITGA6 KPNA4 LCN2 LPAR6 MAPK7 MCL1 MECP2 MRPS12 NR4A2 NRTN NUP50 OLFM4 PAX5 PDE4B PDGFRA PRKAR2B RHOBTB1 RIPK2 RPL37A S100A8 S100A9 SAC3D1 SERPINE1 SLC2A3 SOX11 SPAG9 TBL1X TCF3 TCF7L2 TIMP1
